Paper: PMC8843885
Source: Rummagene, which extracts columns of genes from supplementary tables. Genes are given as human symbols even where the study used another organism, and not in the table's order.

Column: mmc1.docx-1-Gene_name
Caption: Multimedia component 1
Genes (93): MRC2, DCBLD2, THBS1, YTHDF3, IL6, NT5E, LTBP3, CXCL8, MMP1, CTSS, OAF, STC1, ANGPTL4, PLAT, SRPX, BOLA2, AK3, CCL2, PRSS23, CXCL10, NRG1, MAP4K4, SERPINB2, MINPP1, LAIR2, CST3, SCG2, LAMA5, GDF15, ARPC4, SIL1, EREG, MMP9, CST1, C2CD2, SPP1, TGFB1, NAMPT, CXCL1, LTBP1, IGFBP5, PNP, MMP3, IGFBP2, SERPINA1, CSF2, FAM3C, VEGFA, MMP10, CLEC11A, CXCL5, INHBA, EDN1, CXCL3, GLA, NRP1, POSTN, CXCL6, YTHDF2, CHID1, MAP2K4, CXCL2, PRSS3, IGF2, CSF3, PLAU, THBS2, RNASET2, IL11, QPCT, VEGFC, SERPINB4, ERAP1, CPT1C, FGF2, SCG5, PVR, AGRN, HGF, TIMP1, YTHDC2, NPTX1, LIF, ANXA2, SEMA6D, B3GNT2, SFRP1, AREG, YTHDC1, BMP2, YTHDF1, COLEC10, PLAUR
